Paper: PMC5082821
Gene lists read by software from the paper's tables and supplementary files (Rummagene). Names were converted to human gene symbols, whatever the organism studied; row order is not kept.

Column: pgen.1006385.s018.xlsx-S6-Unnamed_7
Caption: and had allele frequencies between 45% and 55% or greater than 90% (S6 Fig, **S6 Table**)  List of somatic SNVs present in the exons of the fibroblast clones analyzed.(XLSX)  Click here for additional data file
Genes (342): GPR108 OPRM1 PIK3R4 SPATA31C1 FAT4 TNFSF11 KCNA2 TPX2 ITGAL SPACA9 NBEAL2 KDR PZP STOML3 PIKFYVE SCN8A DNAH3 MYOM2 KLHDC4 GLDC CNTN4 STIL SLC22A25 HIVEP1 ACADVL SPINK14 DDX53 TENT5A ARHGEF10L DNAH17 ADD2 MYH13 RP1 CA9 NSF LIPE CYP4F11 FBXO34 NECAB2 TRUB1 WDR35 CSMD3 MAP4K4 GDF2 HEATR6 CD44 PRMT2 AKAP9 SLC6A17 FLII CSMD1 ITIH6 DMBT1 AGXT MIA2 WNT5A ABCC4 KIF20B PRDM16 PREPL CPLX3 LYPD4 ANKDD1A KASH5 LAD1 FETUB CIMIP2C EIPR1 FAAP100 MYBPC1 SBF2 SEC14L6 GNA11 ZNF473 CPB2 PCDH15 CES4A KHSRP DIS3L RRP12 FAM171B ALOX15B SBK1 FCMR PATE4 TONSL CWF19L2 GEN1 NIF3L1 ZFAT RTN4 TRO REPS1 RNF32 ASAP1 DIP2A MAGEB3 CACNA1S RASAL2 SYT10 NOL4 CNTN3 PFAS GYG2 GNAT2 MYO5B NSD2 MBTPS1 CR1 LIPJ DVL3 MS4A10 TET3 ATF7IP2 TMEM132A SACK1C CABYR MS4A14 OR5T2 NRIP1 METTL25 CNST HCN2 PHF20 PDHA2 RBM20 IRAK2 ITGAM PTPRQ GABRG2 CSRNP1 RANBP6 SYN3 NMNAT3 SLC22A14 ZNF407 SPOCD1 TMEM150B SCN9A HUWE1 NGFR NFX1 KAT6B CYP2D6 ZNF701 EZH1 TBX22 SNRNP200 MAPK9 AGK DSC2 HHIPL1 DCLK3 SERPINB2 C4orf17 JRKL RPL38 DPYD WDR87 ETNPPL MTMR8 PTPRE SLC26A6 KIF4B KRT36 KLHL6 PANK1 MGAT3 RIMBP2 CDC42BPG FAM135B ST18 DDX25 EPHB1 GALNT8 LRIG3 EP400 PHKA2 ADAM15 MYLK UTP18 VPS13A FRY OR7A10 KEAP1 RYR2 ZNRF4 TRPM7 OASL UACA STAT1 NLRP8 OPN1LW NUP93 PCNX3 PTPRK IFT172 COL4A1 TTC13 PRR23A TPST1 SLFN5 MYH15 TTN ZC3H6 TNRC6B PNLIPRP1 KLHDC7A OTOG THEMIS2 MAST3 SPAG4 PDCD6IP PHF2 ERVMER34-1 DCLRE1B CDCA7 KIR3DL1 UBN2 MAP7D2 HMCN1 DNAH10 POLR2E MCF2L2 SPTBN2 KIF26A MEIOC TM2D3 KALRN DEFB119 TGM1 SLC4A5 EPHA3 PIK3R1 CDH12 PNPLA6 PTBP2 COL27A1 GTPBP8 PKHD1 SLFN13 ZBTB41 ENAM ANOS1 ATF7 UTRN KCNH1 CHAF1B CKAP2L OR5H1 SEZ6L ZNF704 NPHP3 RSBN1L ARHGEF6 NAV1 CAMTA1 OR6X1 DUSP16 C9orf43 SYT14 PPP2R2C GRIN2A ARHGEF28 MBD5 GPR63 ZCWPW1 TLE3 GRK1 RASGRP3 FAAP24 DLGAP3 CD207 SKAP2 KDM2B PKD2 XRCC6 OR6C76 COL6A5 BSN REN SCN11A WDR7 DDX46 MYO3B EFTUD2 NINL CCDC3 PIAS1 PCLO PIK3CG CUL1 AKIRIN1 YTHDF1 LARP4B WDR17 NLRP4 BBOX1 BEGAIN SLC6A11 NPC1L1 GREB1 GLRA3 ZNF772 TRIM58 PLB1 C1orf116 SETD3 DCST2 PDE11A ZNF793 SELENOV PRR14L TCF3 UGGT1 HAUS6 OSBPL7 NPHP1 NMBR VAC14 DDX10 SIRT3 ABCA13 PSMD12 PDE1B ADGRF4 SLC20A1 SLC6A5 BLTP3A KIF2B DEPDC1B CDS2 GCM1 ARHGEF2 C1orf94 SBK2 PTPN13 BPIFB3 MS4A4A PTCHD3 NCCRP1 NR3C2
